Paper: PMC4013368
Gene lists read by software from the paper's tables and supplementary files (Rummagene). Names were converted to human gene symbols, whatever the organism studied; row order is not kept.

Column: jvms-76-409.pdf-4-Target
Genes (5): GAPDH, IL10, IL17A, IL4, SDHA
